Paper: PMC11718837
Source: Rummagene, which extracts columns of genes from supplementary tables. Genes are given as human symbols even where the study used another organism, and not in the table's order.

Column: animals-15-00082.nxml-Table_1-Genes
Genes (19): AKAP12, BLM, BMP15, BMP4, CTSD, CTSS, FSHB, GDF9, GHRL, INHA, KISS1, LRRTM4, NGF, OLR1, PPP3CA, PPP6C, PRLR, SIRT3, SMAD2
